Paper: PMC9959558
Source: Rummagene, which extracts columns of genes from supplementary tables. Genes are given as human symbols even where the study used another organism, and not in the table's order.

Column: jof-09-00213.nxml--Cytokine_pg_mL
Caption: = 0.02, IL-10 (p = 0.02), and lower IL-8 (p = 0.003) than controls (**Table 4**)  Comparison of rCTS1 antigen-stimulated supernatant cytokine concentrations in 28 dogs with coccidioidomycosis and 10 healthy controls. Data presented as mean and standard deviationTNF-αIL-6IL-10IFN-γGM-CSFIL-2IL-7IL-8IL-15KC-likeIL-18MCP-1
Genes (7): CCL2 IL10 IL15 IL18 IL2 IL6 IL7
